Gene lists read by software from the paper's tables and supplementary files (Rummagene). Names were converted to human gene symbols, whatever the organism studied; row order is not kept.

Genes (9): ADRA1B CAMK2A FGF13 FOXI1 GDF9 PAK3 PPARGC1B SLIT3 VDAC1
Column: 1471-2164-13-494.nxml--Symbol
Caption: the F1 Follicle (P = 0.018) and GDF9 in the Anterior Stroma and in **6**  Summary of effects identified from investigation of dietary effect in broiler breeders (experiment 3)GDF9FSHRPDGFRLSLIT3SMAD3BMPR2TGFBR1YAP1VDAC1MOSPD1

Genes (10): BMPR2 FSHR GDF9 MOSPD1 PDGFRL SLIT3 SMAD3 TGFBR1 VDAC1 YAP1
Column: 1471-2164-13-494.nxml--Gene

Paper: PMC3511242
